Paper: PMC5053101
Source: Rummagene, which extracts columns of genes from supplementary tables. Genes are given as human symbols even where the study used another organism, and not in the table's order.

Column: v1.xml-Table_1-Unnamed_3
Genes (21): ITIH3, BDNF, DRD1, ANKK1, OXTR, DRD2, CHRNA5, GDNF, CDH13, WDR41, COMT, CACNA1C, RASGRF2, OPRM1, AS3MT, CHRNA3, AMBRA1, DRD3, CACNB2, CSMD1, TENM4
